Paper: PMC10314926 (part 1 of 4)
Gene lists read by software from the paper's tables and supplementary files (Rummagene). Names were converted to human gene symbols, whatever the organism studied; row order is not kept.

Column: 41420_2023_1521_MOESM11_ESM.xlsx-up_SW1990-SH_vs_SW1990-NC-Unnamed_7
Caption: It has been confirmed that enhanced mRNA transcription is positively correlated with NSUN**2**  Supplementary Table2
Genes (1496): AATF, ABCA4, ABCA7, ABCB1, ABCB9, ABCF2, ABCG1, ABHD11, ABHD14A, ABI3BP, ABLIM3, ACACA, ACAD10, ACER3, ACOT11, ACRBP, ACSBG2, ACSF3, ACSL5, ACVR1, ACYP1, ADAM28, ADAM33, ADAMTS4, ADAMTS6, ADAP1, ADCY2, ADGRG2, ADGRG5, ADGRG6, ADI1, ADPRM, AFAP1L2, AFG2B, AGAP4, AGFG2, AGK, AGPAT3, AIFM2, AK7, AKAP12, AKNA, AKT3, ALDH16A1, ALDOA, ALG1, ALG10, ALG12, ALOX12, ALOX12B, AMACR, AMD1, AMH, AMIGO1, AMMECR1, AMPD3, AMZ1, ANAPC10, ANGEL1, ANK1, ANKMY1, ANKRD23, ANKRD39, ANKS6, ANO4, ANO7, ANO9, ANXA8, AP2A2, AP5S1, AP5Z1, APBB1, APC2, APOB, AQP7, AREG, ARHGAP11A, ARHGAP23, ARHGAP28, ARHGAP31, ARHGAP39, ARHGAP4, ARHGAP6, ARHGEF3, ARHGEF39, ARHGEF40, ARHGEF6, ARID5A, ARL13B, ARL3, ARMC2, ARMC7, ARMH4, ARPC1B, ASAP2, ASL, ASPG, ASZ1, ATF7IP2, ATG16L2, ATG5, ATG7, ATG9B, ATP11C, ATP6V0A2, ATP6V1E2, ATP7B, ATP8B3, ATXN7, ATXN7L1, AVIL, AXDND1, AXIN2, B3GAT3, B3GNT3, BAIAP2L2, BARD1, BBOF1, BBS1, BBS12, BCAS4, BCKDK, BDH1, BEAN1, BEST4, BICRA, BIRC5, BLOC1S2, BLVRA, BMERB1, BMF, BMP2, BMPR2, BNIP3L, BNIPL, BOLA1, BORCS5, BORCS6, BRD2, BRD3OS, BRF2, BRSK1, BSCL2, BTN3A1, BTN3A2, C11orf68, C13orf46, C17orf113, C19orf44, C19orf47, C1QL4, C1QTNF1, C1orf116, C1orf167, C1orf174, C1orf21, C1orf56, C20orf96, C2CD4C, C4BPA, C4orf50, C6orf132, C7orf25, C8orf58, C9orf43, CA11, CAB39L, CABLES2, CACNA1B, CACNA1D, CACNA1G, CADPS2, CALML4, CAMK1, CAMK2A, CAMSAP3, CAPN5, CARNS1, CASP10, CASP14, CASP9, CASZ1, CATSPERG, CCDC125, CCDC136, CCDC157, CCDC180, CCDC186, CCDC28A, CCDC33, CCDC57, CCDC61, CCDC71L, CCDC88C, CCHCR1, CCNB2, CCNQ, CD19, CD226, CDC42BPB, CDH12, CDH24, CDHR4, CDK7, CDKL1, CEACAM16, CEACAM19, CEBPA, CECR2, CELF2, CELF5, CENPE, CENPN, CENPO, CENPP, CEP250, CEP295NL, CEP89, CERK, CES3, CFAP251, CFAP43, CFAP44, CFAP45, CFAP58, CFAP70, CGNL1, CHD5, CHDH, CHL1, CHMP6, CHRNB4, CIAO3, CIBAR1, CIC, CIITA, CIMAP1C, CKMT1B, CLBA1, CLCC1, CLCN4, CLCN6, CLCNKB, CLDN7, CLDND2, CLIP4, CLMB, CLMN, CLPTM1, CMYA5, CNFN, CNGB1, CNKSR1, CNPY4, COG8, COL13A1, COL17A1, COL27A1, COL4A3, COL5A1, COL5A3, COL6A2, COMMD5, COMP, COPS7B, COPS8, COQ10B, COQ7, COX14, COX16, COX6B1, CPEB1, CPED1, CPQ, CPTP, CRADD, CRB2, CRB3, CREB3, CRLF3, CROCC2, CRTC1, CRYBG2, CRYBG3, CSF1, CSF1R, CSK, CSMD3, CSNK1G2, CSPG5, CT45A5, CTAGE15, CTAGE6, CTAGE8, CTCFL, CTDP1, CTNS, CTSV, CTU1, CUZD1, CXCL16, CXCR4, CXXC4, CYB561, CYB561A3, CYB5D1, CYB5D2, CYP11A1, DBNDD2, DBNL, DCAKD, DCDC1, DCP1B, DCTN2, DCTPP1, DDTL, DDX19A, DDX39A, DDX51, DECR1, DEMA1, DENND1B, DENND2B, DENND2C, DENND6B, DEPDC5, DES, DGKE, DGLUCY, DHRS1, DHRS13, DHRS7, DHX34, DIPK1A, DISC1, DISP1, DISP2, DLG2, DLX3, DLX4, DMAC2, DMRTA2, DNAAF10, DNAAF4, DNAH3, DNAH8, DNAJA3, DNAJC19, DNAL4, DNASE1, DNM3, DNMT3B, DOCK11, DOK4, DPM2, DPM3, DPYD, DRC10, DRC12, DRC3, DRC9, DRGX, DSCAML1, DTX2, DUOX1, DUOX2, DUSP22, DYNLL2, DYRK2, DYSF, DZANK1, EDAR, EDRF1, EEF1AKMT3, EEF1AKMT4, EFEMP2, EFNA3, EFNA5, EGR2, EIF2B2, EIF4EBP2, EIPR1, ELAVL1, ELK1, ELMOD3, ELN, EMC4, EMG1, EMILIN2, ENOSF1, ENTPD5, EPB41L1, EPB41L4A, EPB41L5, EPHA5, EPHX2, EPS15L1, ERAP1, ERBB4, ERCC5, ERCC6L, ERG, ERMAP, ERVV-2, ESPNL, ETFB, ETNK2, EXOSC5, EZH2, F8, F8A3, FAAP100, FAM111B, FAM114A2, FAM120C, FAM156B, FAM161A, FAM161B, FAM174A, FAM174B, FAM177B, FAM53A, FAM86B2, FBLIM1, FBLN2, FBXL22, FBXO17, FBXO34, FBXO6, FBXW9, FFAR2, FGD1, FGD3, FGF12, FGF22, FGFBP3, FGFRL1, FHAD1, FHDC1, FHL1, FIG4, FIGN, FIZ1, FLVCR2, FLYWCH1, FMNL3, FOXB1, FOXD2, FOXE1, FOXL2NB, FOXP4, FRAT1, FRMD4A, FRMD4B, FSCN3, FSD1, FUCA2, FXN, FXYD3, GABRB3, GAGE12C, GAGE12G, GALK1, GALNS, GALNT16, GANC, GARRE1, GATA1, GATA2, GATA6, GATD3, GBA1, GBA2, GBP2, GCAT, GCDH, GCFC2, GDF11, GDF9, GDPGP1, GEMIN7, GET4, GFI1, GFI1B, GFOD1, GGNBP2, GGT1, GIPC3, GIPR, GKAP1, GLIS2, GLP2R, GM2A, GMEB1, GNA11, GNB1L, GNG7, GNMT, GNPDA2, GOLGA6L7, GOLGA7B, GPHRA, GPLD1, GPN2, GPR146, GPR151, GPR19, GPR3, GPR37, GPR37L1, GPRC5C, GPRC5D, GRAMD4, GRHPR, GRIN3A, GRIP2, GRK1, GRM1, GRPR, GSK3A, GSN, GSR, GSTCD, GSTK1, GSTM1, GTF2H5, GTF2IRD2, GZF1, H2BC11, HARBI1, HAUS7, HAVCR1, HDAC11, HDIP1, HEATR4, HEBP2, HES1, HEXIM2, HFE, HHIPL2, HIRA, HMCN1, HNF4A, HOGA1, HOXA9, HOXB13, HOXB7, HOXD10, HOXD3, HPS6, HSD17B1, HSD17B7, HSPBP1, HTRA1, HTRA3, HYAL3, IBA57, IFFO1, IFFO2, IFI27L1, IFIT1, IFNLR1, IFT20, IFT22, IGFBP1, IGFN1, IGSF1, IGSF9B, IL10RB, IL11, IL11RA, IL17RA, IL1R1, IL6, ILKAP, IMPG2, INA, INAFM2, ING1, ING4, INHBA, INPP4A, INPP5A, INPP5E, INPP5F, INTS3, INTS5, IPO11, IPO13, IQCN, IQSEC2, IRAK1BP1, IRAK2, IRS1, ISL1, ISM2, ITGA10, ITGA2, ITGA2B, ITGAX, ITGB8, ITPA, JAKMIP3, KALRN, KAT14, KAT8, KATNA1, KCND1, KCND3, KCNH4, KCNIP2, KCNIP3, KCNJ18, KCNK3, KCNMB3, KCNU1, KCTD11, KCTD19, KDM8, KGD4, KIAA0753, KIAA1549L, KIAA1614, KIF16B, KIF24, KIF26B, KIF27, KIF2C, KIF9, KLC3, KLC4, KLHDC7B, KLHDC9, KLHL21, KLHL25, KLHL30, KLLN, KLRG1, KNDC1, KRABD2, KRABD3, KRT15, KRT86, KRT9, KYAT1, LAGE3, LAMA2, LAPTM5, LAT2, LBX2, LDLRAD4, LEKR1, LGI3, LGR6, LHFPL6, LHPP, LHX4, LIG1, LIN52, LIPH, LIPT2, LMF1, LMTK3, LONRF2, LOX, LRIG3, LRMDA, LRP1, LRP2BP, LRP8, LRRC1, LRRC14, LRRC15, LRRC2, LRRC27, LRRC37A3, LRRC73, LRRC75A, LRRC8E, LRRN4, LRSAM1, LSM4, LSMEM1, LSMEM2, LTB4R, LTBP2, LTK, LTO1, LVRN, LYG1, LYPD5, LYPD6B, LYPD8, LYPLA2, LYRM4, MAB21L4, MAF1, MAFB, MAFK, MAK, MAK16, MALL, MAN2B1, MAOB, MAP1A, MAP1LC3A, MAP3K15, MAP3K5, MAPK8, MARCHF1, MARCHF10, MARCHF9, MARVELD2, MASP1, MAST3, MAST4, MATCAP1, MATR3, MBD3, MBP, MC1R, MCAT, MCC, MCRS1, MDC1, MDFI, MDGA1, MED11, MED12L, MEF2A, MEIOB, MEIS3, MELTF, MEOX1, METAP1D, METTL17, METTL21A, METTL25, METTL27, METTL2B, MEX3A, MICALL1, MICB, MIMS2, MINDY4, MIPOL1, MISO1, MKKS, MLLT11, MLLT6, MMP24, MMP9, MNMIP1, MOCS3, MON1A, MORN1, MPHOSPH6, MPV17, MRNIP, MROH7, MRPL45, MRPS17, MRPS25, MSH3, MSH5, MSI1, MSMO1, MST1R, MT4, MTG1, MTMR7, MTNAP1, MTRES1, MUC1, MUC12, MUC5B, MUL1, MUTYH, MYCL, MYH10, MYH3, MYH8, MYL5, MYLIP, MYO18A, MYO1A, MYO7B, MYOM3, MYT1L, NAA10, NAIF1, NALCN, NALF1, NAT16, NBPF11, NCAPH, NCCRP1, NCKAP5, NCR3LG1, NDRG4, NDUFC2, NECTIN1, NECTIN2, NEURL1, NFKBIE, NFX1, NHEJ1, NHLH1, NHLRC4, NINL, NKAIN4, NKD2, NKX2-1, NKX3-2, NLE1, NLGN3, NLRC5, NME6, NMNAT1, NOL12, NOL4L, NOP14, NOS1AP, NOSTRIN, NOVA1, NOVA2, NPAS1, NPHP3, NPIPA5, NPIPA8, NPIPB11, NPIPB13, NPIPB15, NPIPB3, NPIPB5, NPIPB6, NPIPB9, NPRL3, NPTXR, NR4A3, NRG1, NRG2, NRK, NT5DC3, NTAN1, NTN1, NTSR1, NUBP1, NUCB2, NUDT13, NUDT16L1, NUFIP1, NUMBL, NUTM2A, NUTM2G, NVL, OCA2, ODAD4, OGFOD3, OLFM2, OR1F1, ORAI2, ORAI3, OSGIN1, OSR2, OVCH1, OXSM, P2RX7, P2RY2, P2RY6, P4HA3, P4HTM, PABPC1L, PADI1, PADI3, PAEP, PALM2AKAP2, PAMR1, PAPPA2, PAQR6, PARP3, PARS2, PBX1, PCDH7, PCGF3, PCLO, PCP2, PDAP1, PDCD2, PDE4C, PDGFRA, PDLIM2, PDP1, PDZK1, PEG10, PELI3, PELP1, PET100, PEX11B, PEX11G, PEX12, PEX19, PFKFB1, PFKFB3, PFN2, PGBD5, PGF, PHF1, PHF21B, PHLDB3, PHTF1, PHYH, PHYHIP, PIF1, PIGZ, PIK3C2G, PILRA, PINX1, PIR, PISD, PITX1, PITX2, PIWIL4, PKIB, PKN3, PLA2G6, PLAT, PLB1, PLCB2, PLCG2, PLCH2, PLD4, PLD6, PLEKHG1, PLEKHG3, PLEKHG5, PLEKHO1, PLOD2, PLXNB1, PLXNB3, PMEL, PMEPA1, PNKD, PODNL1, POGLUT3, POLD4, POLDIP3, POLR1G, POLR2F, POLR2J2, POLR2J3, POU5F1, POU5F2, PPFIBP2, PPIL6, PPM1J, PPM1N, PPP1R3B, PPP1R3E, PPP1R9A, PPP2R2B, PPP2R2C, PRADC1, PRDM15, PRIMPOL, PRKCG, PRKG1, PRORP, PRPF18, PRR7, PRRC2A, PRRT3, PRSS12, PRSS56, PRX, PSG5, PSPC1, PSPN, PTDSS2, PTER, PTK6, PTPN18, PTPN9, PTPRD, PTPRH, PTRHD1, PXMP2, PXN, PXYLP1, PYCR3, PYURF, R3HCC1, RAB36, RAB40B, RAB40C, RAB5C, RABEP2, RABEPK, RABIF, RAD51, RALGAPA2, RALGDS, RALGPS1, RAPGEFL1, RASA4B, RASSF5, RBFA, RBKS, RBM19, RBM20, RBP5, RCE1, REC8, RFLNB, RFX1, RGL3, RGS9BP, RHBDF2, RHBDL2, RHEBL1, RILPL1, RIMBP3, RINL, RLIG1, RND3, RNF122, RNF157, RNF207, RNF212, RNF24, RNF6, ROBO3, ROBO4, RORB, RORC, RP2, RPAP3, RPH3AL, RPP14, RPP25, RPP25L, RPS17, RPS18, RPS6KA2, RPS6KA5, RPS6KB1, RRAGA, RRAS2, RRS1, RSPH3, RTN2, RUNX1, RUNX3, RYR1, S100A3, S100A5, S1PR4, SACK1A, SACK1B, SACK1E, SACK1G, SAMD10, SAMD9, SAMD9L, SAMHD1, SAMTOR, SARM1, SCAPER, SCLT1, SCUBE1, SDCCAG8, SDHAF1, SDHAF2, SEC11C, SEC13, SEC14L4, SECTM1, SELENOH, SELENOO, SELPLG, SEMA3A, SEMA3G, SEMA6A, SEMA6C, SERINC4, SERINC5, SESN3, SETD4, SFXN5, SGK2, SH2D6, SH3PXD2B, SH3RF3, SH3TC1, SH3TC2, SHB, SHFL, SHOC1, SHPK, SIK1, SIK3, SIRT5, SIRT6, SIVA1, SIX4, SKOR1, SLC12A1, SLC12A3, SLC12A5, SLC15A4, SLC16A6, SLC22A1, SLC22A23, SLC22A5, SLC25A12, SLC25A19, SLC25A25, SLC25A28, SLC25A53, SLC27A1, SLC27A6, SLC29A4, SLC35A4, SLC35E4, SLC38A7, SLC45A4, SLC52A3, SLC5A10, SLC6A7, SLC71A1, SLC9A5, SLC9A7, SLC9A8, SLCO1B3, SLCO1C1, SLCO3A1, SLIT2, SLITRK5, SLX4IP, SMAD6, SMAD9, SMIM13, SMIM24, SMIM7, SMTN, SMUG1, SNAPC1, SNED1, SNRPN, SNX15, SNX22, SOCS2, SORCS1, SORL1, SOX11, SOX7, SP100, SP140L, SPATA12, SPATA24, SPATS2L, SPDYE5, SPEF2, SPEG, SPIN2A, SPINDOC, SPMAP2, SPMIP6, SPOCK1, SPRED1, SPRYD4, SPTBN4, SPTBN5, SQOR, SRA1, SRBD1, SRD5A3, SRRM5, SS18L1, SSC4D, SSC5D, ST3GAL1, ST3GAL2, ST3GAL3, ST6GAL1, ST6GALNAC6, STAG1, STAG3, STARD10, STARD9, STC1, STEAP3, STIMATE, STING1, STK35, STK36, STK39, STMN3, STRA6, STRBP, STX2, STX5, SUFU, SUGCT, SULT1A3, SULT2B1, SUMO3, SUSD6, SUV39H1, SVBP, SYCE2, SYN1, SYNC, SYNGAP1, SYNM, SYNRG, TACC2, TACR1, TADA1, TADA2A, TAF15, TAF3, TAF4, TAFA4, TALDO1, TANK, TAP2, TARS3, TAX1BP3, TBC1D10A, TBC1D17, TBC1D3C, TBC1D3D, TBC1D3E, TBC1D3L, TBCE, TBL2, TCF20, TCF4, TCF7L1, TCHP, TCP10L, TEAD3, TENM2, TENM3, TENT5B, TERT, TFAP2E, TFEB, TGFA, TGFB2, THAP3, THAP6, THEM4, THEM5, THTPA, TIAM2, TIGD6, TIRAP, TJP1, TJP2, TK2, TKFC, TLCD3A, TLCD3B, TLE2, TLE3, TLE6, TM4SF19, TMC6, TMC7, TMC8, TMEM102, TMEM106A, TMEM109, TMEM121, TMEM132B, TMEM134, TMEM143, TMEM14A, TMEM175, TMEM18, TMEM184A, TMEM187, TMEM192, TMEM200B, TMEM225B, TMEM234, TMEM242, TMEM255B, TMEM38A, TMEM39B, TMEM45B, TMEM51, TMEM53, TMEM79, TMEM80, TMEM97, TMPPE, TMPRSS3, TMPRSS9, TNC, TNFRSF10A, TNFRSF14, TNFSF14, TNK2, TNRC6C, TNS2, TNS4, TNXB, TOGARAM2, TOLLIP, TOM1, TOM1L2, TOMM34, TOP6BL, TOX, TP73, TPCN2, TRABD, TRADD, TRAM2, TRANK1, TRAPPC5, TREX2, TRIAP1, TRIB3, TRIM16, TRIM3, TRIM46, TRIM62, TRIM7, TRIML2, TRMT2B, TRMT6, TRPM2, TRPM3, TRPV1, TRPV3, TSC2, TSEN2, TSLIG1, TSLIG3A, TSPAN14, TSPAN18, TSPO, TSPYL4, TST, TTC21A, TTC4, TTC9, TTLL6, TTN, TTYH3, TUBD1, TUBGCP5, TWIST2, UBE2J2, UBL4A, UBXN11, UCN, UCN2, ULBP2, UNC5B, UPK1B, UPP1, UPRT, UQCR11, USF3, USP28, USP38, USP43, USP45, USP46, VAMP1, VAV1, VCX2, VEGFB, VEGFC, VIPR2, VIT, VKORC1, VMA12, VMAC, VPS33B, VRK2, VRK3, VSIR, VWA1, VWF, WARS1, WBP4, WDR20, WDR31, WDR37, WDR59, WFDC3, WNT11, WNT2B, WWC3, XDH, XYLB, YJU2B, YPEL2, YTHDC1, YWHAE, ZBED6, ZBTB18, ZBTB42, ZC3H11A, ZC3H12B, ZC3H12C, ZC3H6, ZCWPW1, ZDHHC11, ZDHHC14, ZDHHC21, ZDHHC4, ZFP14, ZFP37, ZFP41, ZFPM1, ZFR2, ZFYVE1, ZFYVE26, ZG16B, ZKSCAN3, ZNF112, ZNF114, ZNF16, ZNF169, ZNF180, ZNF219, ZNF221, ZNF222, ZNF223, ZNF23, ZNF232, ZNF250, ZNF268, ZNF274, ZNF286A, ZNF30, ZNF320, ZNF337, ZNF341, ZNF395, ZNF41, ZNF410, ZNF428, ZNF44, ZNF440, ZNF444, ZNF467, ZNF473, ZNF480, ZNF484, ZNF506, ZNF511, ZNF517, ZNF530, ZNF548, ZNF552, ZNF564, ZNF571, ZNF575, ZNF576, ZNF585B, ZNF594, ZNF599, ZNF611, ZNF613, ZNF614, ZNF619, ZNF670, ZNF689, ZNF713, ZNF724, ZNF736, ZNF771, ZNF772, ZNF787, ZNF81, ZNF821, ZNF831, ZNF852, ZNF860, ZNF862, ZP3, ZSCAN12, ZSCAN22, ZSCAN26, ZSWIM3, ZSWIM5, ZSWIM7, ZXDA

Column: 41420_2023_1521_MOESM11_ESM.xlsx-up_SW1990-SH_vs_SW1990-NC-Unnamed_20
Caption: It has been confirmed that enhanced mRNA transcription is positively correlated with NSUN**2**  Supplementary Table2
Genes (1496): AATF, ABCA4, ABCA7, ABCB1, ABCB9, ABCF2, ABCG1, ABHD11, ABHD14A, ABI3BP, ABLIM3, ACACA, ACAD10, ACER3, ACOT11, ACRBP, ACSBG2, ACSF3, ACSL5, ACVR1, ACYP1, ADAM28, ADAM33, ADAMTS4, ADAMTS6, ADAP1, ADCY2, ADGRG2, ADGRG5, ADGRG6, ADI1, ADPRM, AFAP1L2, AFG2B, AGAP4, AGFG2, AGK, AGPAT3, AIFM2, AK7, AKAP12, AKNA, AKT3, ALDH16A1, ALG1, ALG10, ALG12, ALOX12, ALOX12B, AMACR, AMD1, AMH, AMIGO1, AMMECR1, AMPD3, AMZ1, ANAPC10, ANGEL1, ANK1, ANKMY1, ANKRD23, ANKRD39, ANKS6, ANO4, ANO7, ANO9, ANXA8, AP2A2, AP5S1, AP5Z1, APBB1, APC2, APOB, AQP7, AREG, ARHGAP11A, ARHGAP23, ARHGAP28, ARHGAP31, ARHGAP39, ARHGAP4, ARHGAP6, ARHGEF3, ARHGEF39, ARHGEF40, ARHGEF6, ARID5A, ARL13B, ARL3, ARMC2, ARMC7, ARMH4, ARPC1B, ASAP2, ASL, ASPG, ASZ1, ATF7IP2, ATG16L2, ATG5, ATG7, ATG9B, ATP11C, ATP6V0A2, ATP6V1E2, ATP7B, ATP8B3, ATXN7L1, AVIL, AXDND1, AXIN2, B3GAT3, B3GNT3, BAIAP2L2, BARD1, BBOF1, BBS1, BBS12, BCAS4, BCKDK, BDH1, BEAN1, BEST4, BICRA, BIRC5, BLOC1S2, BLVRA, BMERB1, BMF, BMP2, BMPR2, BNIP3L, BNIPL, BOLA1, BORCS5, BORCS6, BRD2, BRD3OS, BRF2, BRSK1, BSCL2, BTN3A1, BTN3A2, C11orf68, C13orf46, C17orf113, C19orf44, C19orf47, C1QL4, C1QTNF1, C1orf116, C1orf167, C1orf174, C1orf21, C1orf56, C20orf96, C2CD4C, C4BPA, C4orf50, C6orf132, C7orf25, C8orf58, C9orf43, CA11, CAB39L, CABLES2, CACNA1B, CACNA1D, CACNA1G, CADPS2, CALML4, CAMK1, CAMK2A, CAMSAP3, CAPN5, CARNS1, CASP10, CASP14, CASP9, CASZ1, CATSPERG, CCDC125, CCDC136, CCDC157, CCDC180, CCDC186, CCDC28A, CCDC33, CCDC57, CCDC61, CCDC71L, CCDC88C, CCHCR1, CCNB2, CCNQ, CD19, CD226, CDC42BPB, CDH12, CDH24, CDHR4, CDK7, CDKL1, CEACAM16, CEACAM19, CEBPA, CECR2, CELF2, CELF5, CENPE, CENPN, CENPO, CENPP, CEP250, CEP295NL, CEP89, CERK, CES3, CFAP251, CFAP43, CFAP44, CFAP45, CFAP58, CFAP70, CGNL1, CHD5, CHDH, CHL1, CHMP6, CHRNB4, CIAO3, CIBAR1, CIC, CIITA, CIMAP1C, CKMT1B, CLBA1, CLCC1, CLCN4, CLCN6, CLCNKB, CLDN7, CLDND2, CLIP4, CLMB, CLMN, CLPTM1, CMYA5, CNFN, CNGB1, CNKSR1, CNPY4, COG8, COL13A1, COL17A1, COL27A1, COL4A3, COL5A1, COL5A3, COL6A2, COMMD5, COMP, COPS7B, COPS8, COQ10B, COQ7, COX14, COX16, COX6B1, CPEB1, CPED1, CPQ, CPTP, CRADD, CRB2, CRB3, CREB3, CRLF3, CROCC2, CRTC1, CRYBG2, CRYBG3, CSF1, CSF1R, CSK, CSMD3, CSNK1G2, CSPG5, CT45A5, CTAGE15, CTAGE6, CTCFL, CTDP1, CTNS, CTSV, CTU1, CUZD1, CXCL16, CXCR4, CXXC4, CYB561, CYB561A3, CYB5D1, CYB5D2, CYP11A1, DBNDD2, DBNL, DCAKD, DCDC1, DCP1B, DCTN2, DCTPP1, DDTL, DDX19A, DDX39A, DDX51, DECR1, DEMA1, DENND1B, DENND2B, DENND2C, DENND6B, DEPDC5, DES, DGKE, DGLUCY, DHRS1, DHRS13, DHRS7, DHX34, DIPK1A, DISC1, DISP1, DISP2, DLG2, DLX3, DLX4, DMAC2, DMRTA2, DNAAF10, DNAAF4, DNAH3, DNAH8, DNAJA3, DNAJC19, DNAL4, DNASE1, DNM3, DNMT3B, DOCK11, DOK4, DPM2, DPM3, DPYD, DRC10, DRC12, DRC3, DRC9, DRGX, DSCAML1, DTX2, DUOX1, DUOX2, DUSP22, DYNLL2, DYRK2, DYSF, DZANK1, EDAR, EDRF1, EEF1AKMT3, EEF1AKMT4, EFEMP2, EFNA3, EFNA5, EGR2, EIF2B2, EIF4EBP2, EIPR1, ELAVL1, ELK1, ELMOD3, ELN, EMC4, EMG1, EMILIN2, ENOSF1, ENTPD5, EPB41L1, EPB41L4A, EPB41L5, EPHA5, EPHX2, EPS15L1, ERAP1, ERBB4, ERCC5, ERCC6L, ERG, ERMAP, ERVV-2, ESPNL, ETFB, ETNK2, EXOSC5, EZH2, F8, F8A3, FAAP100, FAM111B, FAM114A2, FAM120C, FAM156B, FAM161A, FAM161B, FAM174A, FAM174B, FAM177B, FAM53A, FAM86B2, FBLIM1, FBLN2, FBXL22, FBXO17, FBXO34, FBXO6, FBXW9, FFAR2, FGD1, FGD3, FGF12, FGF22, FGFBP3, FGFRL1, FHAD1, FHDC1, FHL1, FIG4, FIGN, FIZ1, FLVCR2, FLYWCH1, FMNL3, FOXB1, FOXD2, FOXE1, FOXL2NB, FOXP4, FRAT1, FRMD4A, FRMD4B, FSCN3, FSD1, FUCA2, FXN, FXYD3, GABRB3, GAGE12C, GAGE12G, GALK1, GALNS, GALNT16, GANC, GARRE1, GATA1, GATA2, GATA6, GATD3, GBA1, GBA2, GBP2, GCAT, GCDH, GCFC2, GDF11, GDF9, GDPGP1, GEMIN7, GET4, GFI1, GFI1B, GFOD1, GGNBP2, GGT1, GIPC3, GIPR, GKAP1, GLIS2, GLP2R, GM2A, GMEB1, GNA11, GNB1L, GNG7, GNMT, GNPDA2, GOLGA6L7, GOLGA7B, GPHRA, GPLD1, GPN2, GPR146, GPR151, GPR19, GPR3, GPR37, GPR37L1, GPRC5C, GPRC5D, GRAMD4, GRHPR, GRIN3A, GRIP2, GRK1, GRM1, GRPR, GSK3A, GSN, GSR, GSTCD, GSTK1, GSTM1, GTF2H5, GTF2IRD2, GZF1, H2BC11, H2BC6, H2BC8, HARBI1, HAUS7, HAVCR1, HDAC11, HDIP1, HEATR4, HEBP2, HES1, HEXIM2, HFE, HHIPL2, HIRA, HMCN1, HNF4A, HOGA1, HOXA9, HOXB13, HOXB7, HOXD10, HOXD3, HPS6, HSD17B1, HSD17B7, HSPBP1, HTRA1, HTRA3, HYAL3, IBA57, IFFO1, IFFO2, IFI27L1, IFIT1, IFNLR1, IFT20, IFT22, IGFBP1, IGFN1, IGSF1, IGSF9B, IL10RB, IL11, IL11RA, IL17RA, IL1R1, IL6, ILKAP, IMPG2, INA, INAFM2, ING1, ING4, INHBA, INPP4A, INPP5A, INPP5E, INPP5F, INTS3, INTS5, IPO11, IPO13, IQCN, IQSEC2, IRAK1BP1, IRAK2, IRS1, ISL1, ISM2, ITGA10, ITGA2, ITGA2B, ITGAX, ITGB8, ITPA, JAKMIP3, KALRN, KAT14, KAT8, KATNA1, KCND1, KCND3, KCNH4, KCNIP2, KCNIP3, KCNJ18, KCNK3, KCNMB3, KCNU1, KCTD11, KCTD19, KDM8, KGD4, KIAA0753, KIAA1549L, KIAA1614, KIF16B, KIF24, KIF26B, KIF27, KIF2C, KIF9, KLC3, KLC4, KLHDC7B, KLHDC9, KLHL21, KLHL25, KLHL30, KLLN, KLRG1, KNDC1, KRABD2, KRABD3, KRT15, KRT86, KRT9, KYAT1, LAGE3, LAMA2, LAPTM5, LAT2, LBX2, LDLRAD4, LEKR1, LGI3, LGR6, LHFPL6, LHPP, LHX4, LIG1, LIN52, LIPH, LIPT2, LMF1, LMTK3, LOC102723996, LOC102724023, LOC112694756, LOC122455342, LONRF2, LOX, LRIG3, LRMDA, LRP1, LRP2BP, LRP8, LRRC1, LRRC14, LRRC15, LRRC2, LRRC27, LRRC37A3, LRRC73, LRRC75A, LRRC8E, LRRN4, LRSAM1, LSM4, LSMEM1, LSMEM2, LTB4R, LTBP2, LTK, LTO1, LVRN, LYG1, LYPD5, LYPD6B, LYPD8, LYPLA2, LYRM4, MAB21L4, MAF1, MAFB, MAFK, MAK, MAK16, MALL, MAN2B1, MAOB, MAP1A, MAP1LC3A, MAP3K15, MAP3K5, MAPK8, MARCHF1, MARCHF10, MARCHF9, MARVELD2, MASP1, MAST3, MAST4, MATCAP1, MBD3, MBP, MC1R, MCAT, MCC, MCRS1, MDC1, MDFI, MDGA1, MED11, MED12L, MEF2A, MEIOB, MEIS3, MELTF, MEOX1, METAP1D, METTL17, METTL21A, METTL25, METTL27, METTL2B, MEX3A, MICALL1, MICB, MIMS2, MINDY4, MIPOL1, MISO1, MKKS, MLLT11, MLLT6, MMP24, MMP9, MNMIP1, MOCS3, MON1A, MORN1, MPHOSPH6, MPV17, MRNIP, MROH7, MRPL45, MRPS17, MRPS25, MSH3, MSH5, MSI1, MSMO1, MST1R, MT4, MTG1, MTMR7, MTNAP1, MTRES1, MUC1, MUC12, MUC5B, MUL1, MUTYH, MYCL, MYH10, MYH3, MYH8, MYL5, MYLIP, MYO1A, MYO7B, MYOM3, MYT1L, NAA10, NAIF1, NALCN, NALF1, NAT16, NBPF11, NCAPH, NCCRP1, NCKAP5, NCR3LG1, NDRG4, NDUFC2, NECTIN1, NECTIN2, NEURL1, NFKBIE, NFX1, NHEJ1, NHLH1, NHLRC4, NINL, NKAIN4, NKD2, NKX2-1, NKX3-2, NLE1, NLGN3, NLRC5, NME6, NMNAT1, NOL12, NOL4L, NOP14, NOS1AP, NOSTRIN, NOTCH2NLA, NOVA1, NOVA2, NPAS1, NPHP3, NPIPA5, NPIPA8, NPIPA9, NPIPB11, NPIPB13, NPIPB15, NPIPB5, NPIPB6, NPIPB9, NPRL3, NPTXR, NR4A3, NRG1, NRG2, NRK, NT5DC3, NTAN1, NTN1, NTSR1, NUBP1, NUCB2, NUDT13, NUDT16L1, NUFIP1, NUMBL, NUTM2A, NUTM2G, NVL, OCA2, ODAD4, OGFOD3, OLFM2, OR1F1, ORAI2, ORAI3, OSGIN1, OSR2, OVCH1, OXSM, P2RX7, P2RY2, P2RY6, P4HA3, P4HTM, PABPC1L, PADI1, PADI3, PAEP, PAMR1, PAPPA2, PAQR6, PARP3, PARS2, PBX1, PCDH7, PCGF3, PCLO, PCP2, PDAP1, PDCD2, PDE4C, PDGFRA, PDLIM2, PDP1, PDZK1, PEG10, PELI3, PELP1, PET100, PEX11B, PEX11G, PEX12, PEX19, PFKFB1, PFKFB3, PFN2, PGBD5, PGF, PHF1, PHF21B, PHLDB3, PHTF1, PHYH, PHYHIP, PIF1, PIGZ, PIK3C2G, PILRA, PINX1, PIR, PISD, PITX1, PITX2, PIWIL4, PKIB, PKN3, PLA2G6, PLAT, PLB1, PLCB2, PLCG2, PLCH2, PLD4, PLD6, PLEKHG1, PLEKHG3, PLEKHG5, PLEKHO1, PLOD2, PLXNB1, PLXNB3, PMEL, PMEPA1, PNKD, PODNL1, POGLUT3, POLD4, POLDIP3, POLR1G, POLR2F, POLR2J2, POLR2J3, POU5F1, POU5F2, PPFIBP2, PPIL6, PPM1J, PPM1N, PPP1R3B, PPP1R3E, PPP1R9A, PPP2R2B, PPP2R2C, PRADC1, PRDM15, PRIMPOL, PRKCG, PRKG1, PRORP, PRPF18, PRR7, PRRC2A, PRRT3, PRSS12, PRSS56, PRX, PSG5, PSPC1, PSPN, PTDSS2, PTER, PTK6, PTPN18, PTPN9, PTPRD, PTPRH, PTRHD1, PXMP2, PXN, PXYLP1, PYCR3, PYURF, R3HCC1, RAB36, RAB40B, RAB40C, RAB5C, RABEP2, RABEPK, RABIF, RAD51, RALGAPA2, RALGDS, RALGPS1, RAPGEFL1, RASA4B, RASSF5, RBFA, RBKS, RBM19, RBM20, RBP5, RCE1, REC8, RFLNB, RFX1, RGL3, RGS9BP, RHBDF2, RHBDL2, RHEBL1, RILPL1, RIMBP3, RINL, RLIG1, RND3, RNF122, RNF157, RNF207, RNF212, RNF24, RNF6, ROBO3, ROBO4, RORB, RORC, RP2, RPAP3, RPH3AL, RPP14, RPP25, RPP25L, RPS17, RPS18, RPS6KA2, RPS6KA5, RPS6KB1, RRAGA, RRAS2, RRS1, RSPH3, RTN2, RUNX1, RUNX3, RYR1, S100A3, S100A5, S1PR4, SACK1A, SACK1B, SACK1E, SACK1G, SAMD10, SAMD9, SAMD9L, SAMHD1, SAMTOR, SARM1, SCAPER, SCLT1, SCUBE1, SDCCAG8, SDHAF1, SDHAF2, SEC11C, SEC13, SEC14L4, SECTM1, SELENOH, SELENOO, SELPLG, SEMA3A, SEMA3G, SEMA6A, SEMA6C, SERINC4, SERINC5, SESN3, SETD4, SFXN5, SGK2, SH2D6, SH3PXD2B, SH3RF3, SH3TC1, SH3TC2, SHB, SHFL, SHOC1, SHPK, SIK1, SIK3, SIRT5, SIRT6, SIVA1, SIX4, SKOR1, SLC12A1, SLC12A3, SLC12A5, SLC15A4, SLC16A6, SLC22A1, SLC22A23, SLC22A5, SLC25A12, SLC25A19, SLC25A25, SLC25A28, SLC25A53, SLC27A1, SLC27A6, SLC29A4, SLC35A4, SLC35E4, SLC38A7, SLC45A4, SLC52A3, SLC5A10, SLC6A7, SLC71A1, SLC9A5, SLC9A7, SLC9A8, SLCO1B3, SLCO1C1, SLCO3A1, SLIT2, SLITRK5, SLX4IP, SMAD6, SMAD9, SMIM13, SMIM24, SMIM7, SMTN, SMUG1, SNAPC1, SNED1, SNRPN, SNX15, SNX22, SOCS2, SORCS1, SORL1, SOX11, SOX7, SP100, SP140L, SPATA12, SPATA24, SPATS2L, SPDYE5, SPEF2, SPEG, SPIN2A, SPINDOC, SPMAP2, SPMIP6, SPOCK1, SPRED1, SPRYD4, SPTBN4, SPTBN5, SQOR, SRA1, SRBD1, SRD5A3, SRRM5, SS18L1, SSC4D, SSC5D, ST3GAL1, ST3GAL2, ST3GAL3, ST6GAL1, ST6GALNAC6, STAG1, STAG3, STARD10, STARD9, STC1, STEAP3, STIMATE, STING1, STK35, STK36, STK39, STMN3, STRA6, STRBP, STX2, STX5, SUFU, SUGCT, SULT1A3, SULT2B1, SUMO3, SUSD6, SUV39H1, SVBP, SYCE2, SYN1, SYNC, SYNGAP1, SYNM, SYNRG, TACC2, TACR1, TADA1, TADA2A, TAF15, TAF3, TAF4, TAFA4, TALDO1, TANK, TAP2, TARS3, TAX1BP3, TBC1D10A, TBC1D17, TBC1D3C, TBC1D3D, TBC1D3E, TBC1D3L, TBL2, TCF20, TCF4, TCF7L1, TCHP, TCP10L, TEAD3, TENM2, TENM3, TENT5B, TERT, TFAP2E, TFEB, TGFA, TGFB2, THAP3, THAP6, THEM4, THEM5, THTPA, TIAM2, TIGD6, TIRAP, TJP1, TJP2, TK2, TKFC, TLCD3A, TLCD3B, TLE2, TLE3, TLE6, TM4SF19, TMC6, TMC7, TMC8, TMEM102, TMEM106A, TMEM109, TMEM121, TMEM132B, TMEM134, TMEM143, TMEM14A, TMEM175, TMEM18, TMEM184A, TMEM187, TMEM192, TMEM200B, TMEM225B, TMEM234, TMEM242, TMEM255B, TMEM38A, TMEM39B, TMEM45B, TMEM51, TMEM53, TMEM79, TMEM80, TMEM97, TMPPE, TMPRSS3, TMPRSS9, TNC, TNFRSF10A, TNFRSF14, TNFSF14, TNK2, TNRC6C, TNS2, TNS4, TNXB, TOGARAM2, TOLLIP, TOM1, TOM1L2, TOMM34, TOP6BL, TOX, TP73, TPCN2, TRABD, TRADD, TRAM2, TRANK1, TRAPPC5, TREX2, TRIAP1, TRIB3, TRIM16, TRIM3, TRIM46, TRIM62, TRIM7, TRIML2, TRMT2B, TRMT6, TRPM2, TRPM3, TRPV1, TRPV3, TSC2, TSEN2, TSLIG1, TSLIG3A, TSPAN14, TSPAN18, TSPO, TSPYL4, TST, TTC21A, TTC4, TTC9, TTLL6, TTN, TTYH3, TUBD1, TUBGCP5, TWIST2, UBE2J2, UBL4A, UBXN11, UCN, UCN2, ULBP2, UNC5B, UPK1B, UPP1, UPRT, UQCR11, USF3, USP28, USP38, USP43, USP45, USP46, VAMP1, VAV1, VCX2, VEGFB, VEGFC, VIPR2, VIT, VKORC1, VMA12, VMAC, VPS33B, VRK2, VRK3, VSIR, VWA1, VWF, WARS1, WBP4, WDR20, WDR31, WDR37, WDR59, WFDC3, WNT11, WNT2B, WWC3, XDH, XYLB, YJU2B, YPEL2, YTHDC1, YWHAE, ZBED6, ZBTB18, ZBTB42, ZC3H11A, ZC3H12B, ZC3H12C, ZC3H6, ZCWPW1, ZDHHC11, ZDHHC14, ZDHHC21, ZDHHC4, ZFP14, ZFP37, ZFP41, ZFPM1, ZFR2, ZFYVE1, ZFYVE26, ZG16B, ZKSCAN3, ZNF112, ZNF114, ZNF16, ZNF169, ZNF180, ZNF219, ZNF221, ZNF222, ZNF223, ZNF23, ZNF232, ZNF250, ZNF268, ZNF274, ZNF286A, ZNF30, ZNF320, ZNF337, ZNF341, ZNF395, ZNF41, ZNF410, ZNF428, ZNF44, ZNF440, ZNF444, ZNF467, ZNF473, ZNF480, ZNF484, ZNF506, ZNF511, ZNF517, ZNF530, ZNF548, ZNF552, ZNF564, ZNF571, ZNF575, ZNF576, ZNF585B, ZNF594, ZNF599, ZNF611, ZNF613, ZNF614, ZNF619, ZNF670, ZNF689, ZNF713, ZNF724, ZNF736, ZNF771, ZNF772, ZNF787, ZNF81, ZNF821, ZNF831, ZNF852, ZNF860, ZNF862, ZP3, ZSCAN12, ZSCAN22, ZSCAN26, ZSWIM3, ZSWIM5, ZSWIM7, ZXDA
